Gene lists read by software from the paper's tables and supplementary files (Rummagene). Names were converted to human gene symbols, whatever the organism studied; row order is not kept.

Genes (8): MYL9, AMOTL2, NEBL, RHOBTB3, TPM1, RAB25, RAB11FIP1, SPRR1A
Column: pone.0087610.s006.pdf-0-Unnamed_5
Caption: of these genes were up-regulated or down-regulated > = 1.5- fold following SYK knockdown (**Table S1**)  Summary of motility/invasion gene and mRNA data. Microarray data on significantly regulated mRNAs following SYK knockdown in MCF10A cells were obtained in a previous study [3]. Data on number of cases altered, % of cases altered and the average copy number gain or loss were determined from TCGA data as described in the Methods and Results . For number and % cases altered, copy number and mutational changes were evaluated using the cBioPortal software to determine and export this information for the 55 Gene Set. The table is organized by greatest mRNA fold changes to least with losses as numbers >1.5 fold change and gains as <0.67 fold change (VIM the greatest fold increase and SPRR1A the greatest fold decrease in mRNA expression after SYK knockdown).(PDF)  Click here for additional data file

Genes (12): CORO1A, MUC1, TRAK2, RHOD, CHN1, TIMP2, MMP7, SYK, SPTBN2, AP1M2, NEBL, VILL
Column: pone.0087610.s006.pdf-1-RND3; pone.0087610.s006.pdf-1-RND3_1

Genes (12): ABLIM1, CDC42EP4, KIF20A, VAMP8, PCDH9, TRAK2, RAB11A, GPER1, WASF1, ADAM12, EGFR, MARCKSL1
Column: pone.0087610.s006.pdf-2-RHOBTB3

Genes (5): MET, CTNNAL1, KIF2C, CKAP4, EGFR
Column: pone.0087610.s006.pdf-3-ECT2; pone.0087610.s006.pdf-3-ECT2_1

Genes (5): WASF2, ADAM12, CXCL1, EGFR, TIMP1
Column: pone.0087610.s006.pdf-5-LAMP2; pone.0087610.s006.pdf-5-LAMP2_1

Genes (5): CHN1, CORO1A, CKAP4, CDH1, CTNNAL1
Column: pone.0087610.s004.pdf-0-CDC42EP4
Caption: CTNNAL1 (alpha-catulin) copy number had parallel changes suggesting that these two genes are linked (**Figure S4A**)  Average copy number of members of the 55 Gene Set in IDC cases stratified by SYK copy number. A. Plot of average copy number (y-axis). B. Two gene plot of copy number for SYK and CTNNAL1 both of which are located on chromosome 9.(PDF)  Click here for additional data file

Genes (12): CXCL1, MUC1, CKAP4, EGFR, SRC, TP53, AXL, MMP7, LAMP1, CXCL2, GPER1, ADAM12
Column: pone.0087610.s005.pdf-0-Unnamed_0
Caption: Set have already been reported in the context of Cancer and Breast Cancer studies (**Figure S5**)  PubMed citations for members of the 55 Gene Set AND “Cancer” or members AND “Breast Cancer”. The number of citations for each gene was determined using PubMed for citations including both the gene symbol and the term “Cancer” (black bars) or “Breast Cancer” (red bars) and the results graphed. The results were sorted by Breast Cancer results with the most frequently cited breast cancer gene being EGFR. About half of the genes had been cited for breast cancer at least 5 times. 27 of the Genes were cited less than 5 times. One gene, SPTBN2 was cited 0 times for cancer and breast cancer.(PDF)  Click here for additional data file

Genes (18): BCL2L11, CAV1, ASNS, EIF4EBP1, CDK1, CASP7, ESR1, CDH3, CCNE1, EEF2K, EGFR, CHEK2, BCL2, AKT1S1, CDKN1B, CCNB1, ARAF, EEF2
Column: pone.0087610.s009.pdf-0-Protein
Caption: 1 are decreased in cases where alterations in the 55 Gene Set are present (**Table S4**)  Protein/phosphoprotein results from immune depleted all types or IDC only cases when queried using cBioPortal for the 55 Gene Set. Immune depleted invasive breast cancer cases (800 cases) or immune depleted IDC only cases (565 cases) were queried using the 55 Gene Set for mutation and copy number changes. The significant protein and phosphoprotein changes comparing the altered versus nonaltered cases were extracted using cBioPortal.(PDF)  Click here for additional data file

Genes (21): BCL2, CCNE1, CDH1, BCL2L11, CASP7, CAV1, DVL3, CDH3, ASNS, CHEK2, CDK1, EEF2, CCNB1, EIF4EBP1, COL6A1, EGFR, AKT1S1, ESR1, CDKN1B, ARAF, EEF2K
Column: pone.0087610.s009.pdf-0-Protein_1

Genes (18): TP53BP1, IRS1, RAD50, MAPK9, MAP2K1, TSC2, SCD, STAT5A, GATA3, MAPK14, INPP4B, PDK1, SRC, PGR, SMAD3, TP53, PARK7, NFKB1
Column: pone.0087610.s009.pdf-1-ESR1

Genes (15): MAP2K1, GATA3, RAD50, PGR, SMAD3, SRC, SCD, INPP4B, PARK7, TP53, NFKB1, TSC2, RPS6, MAPK9, IRS1
Column: pone.0087610.s009.pdf-1-ESR1_1

Paper: PMC3921124
